Paper: PMC4460584
Source: Rummagene, which extracts columns of genes from supplementary tables. Genes are given as human symbols even where the study used another organism, and not in the table's order.

Column: 1471-2164-16-S5-S3-S4.pdf-2-ENSG00000078399
Caption: have written a vignette including a detailed tutorial to use the algorithm (Additional File **4**)  Additional file 4File S4. geNetClassifier vignette including a tutorial with executable examples and description of all the methods. This vignette is available in Bioconductor: http://www.bioconductor.org/packages/release/bioc/vignettes/geNetClassifier/inst/doc/geNetClassifier-vignette.pdf  Click here for file
Genes (9): ANGPT1 CCNA1 DEPTOR HOXA5 HOXA9 MEIS1 NKX2-3 NPTX2 ZNF521

Column: 1471-2164-16-S5-S3-S4.pdf-2-HOXA9
Genes (8): ANGPT1 CCNA1 DEPTOR HOXA5 MEIS1 NKX2-3 NPTX2 ZNF521

Column: 1471-2164-16-S5-S3-S1.xls-Additional_File_1-Gene
Caption: allow the best class separation were selected: 9 genes for ALL, 5 for AML, **1**  Additional file 1Table S1. Table with data and information about the genes selected by geNetClassifier in the analyses of the leukemia microarrays dataset (classes: four leukemia subtypes and control class NoL): Class: The category a gene has been assigned to. Rank: Position of the gene within the list of genes ranked by significance assigned to a disease. Posterior probability: Probability value given by the expectation-maximization algorithm to each gene. This value is used to establish the ranking. In this result all values were very close to 1 (with more than 10 significant digits). Ties are further ranked based on the differential expression. Expression: Difference between the mean expression of the gene within its class and the mean expression in the other classes. UP or DOWN indicates whether the gene is overexpressed or repressed in its class compared to the other classes. Discriminant Power: Parameter calculated based on the Lagrange coefficients of the support vectors of the classifier. Represents the weight that the classifier gives to each gene to differentiate a given class. Redundancy: If TRUE, the gene has a high correlation or mutual information with other genes in the list. The threshold to consider a gene redundant can be set through the arguments (by default: correlations Threshold = 0.8 and interactions Threshold = 0.5). Chosen for classification: Number of times the gene was chosen for classification (as part of the minimum required subset) in the 5 internal cross-validation loops. Rank mean and rank standard deviation (SD) of the gene in these classifiers. Cross-validation: Mean and standard deviation of the rank that the gene has obtained in geNetClassifier's internal cross-validation, including the times it was not selected for classification  Click here for file
Genes (24): ANGPT1 CCN2 CCNA1 CSRP2 DNTT EBF1 FGF13 GJB6 HOXA9 KLRB1 LY86 MEIS1 NMU PRG3 PXDN RFESD RNF182 S100A16 SMPDL3A SOCS2 TRIM22 TYMS VPREB1 ZNF423
